Paper: PMC2887383
Gene lists read by software from the paper's tables and supplementary files (Rummagene). Names were converted to human gene symbols, whatever the organism studied; row order is not kept.

Column: 1476-4598-9-120.nxml--TSG_Oncogenes
Caption: bases value of more than 1 (Table 2). It is worthy of note that **3**  Genes with known function identified in breakpoint regionsIKBKE, RASSF5, IL10, IL24GAKRINT1KDM4CART1, NUP98FAU, SYVN1, RELA, CFL1, CST6TSG11, CADM1, FAT3, MLL, ATM, YAP1, ZBTB16, THY1, SDHD, ARHGEF12, BTG4, PPP2R1B, NOX4, POU2F3, TBRG1, TAGLN, CBLRB1, ARL11, TRIM13, FAM10A4HSP90AA1TP53VPS53
Genes (6): GAK RINT1 HSP90AA1 VPS53 KDM4C TP53
